Source: Rummagene, which extracts columns of genes from supplementary tables. Genes are given as human symbols even where the study used another organism, and not in the table's order.

Genes (14): COL1A1, COL1A2, COL2A1, ELL3, GAPDH, IL1B, IL6, MMP1, MMP10, MMP13, MMP2, MMP3, MMP9, VEGFA
Column: dr-21-3-335.nxml--Primer
Caption: gene expression analysis was performed using real-time RT-PCR with the primer pairs listed in **Table 1**  Primers used in this studyGAPDHRELL3MMP1MMP2MMP3MMP9MMP10MMP13VEGFIL-1IL-6COL1A1COL1A2COL2A1

Paper: PMC5651700
